Paper: PMC11187836
Gene lists read by software from the paper's tables and supplementary files (Rummagene). Names were converted to human gene symbols, whatever the organism studied; row order is not kept.

Column: ACN3-11-1557-s001.docx-0-Gene_Name
Genes (9): PRRT2 ARX IMPDH2 SLC6A3 SPR CYP27A1 MECR ADCY5 CIZ1
